Source: Rummagene, which extracts columns of genes from supplementary tables. Genes are given as human symbols even where the study used another organism, and not in the table's order.

Genes (2146): NBEAL1, RPL36, RNASE6, ATP6V0D1, CCSER2, CHD4, TREX1, TMEM167A, SUCLG1, GIMAP1, COX4I1, LSM5, SLC8A1, IFNAR2, SH2B3, GIGYF1, DCTN2, CREBL2, ADAP1, RC3H2, LAP3, NOTCH1, TMED4, FKBP8, AGTRAP, SUZ12, PSME1, CSNK1A1, IFIT3, HLA-DMA, RPSA, H2AJ, ZFAND3, STUB1, VCP, RC3H1, PLEK, CCDC69, NR4A3, GPR84, RAB4A, ANKRD28, RPL21, RPL28, RPL37, NCS1, TMEM106A, MPP1, PSMD4, PREX1, GOLGA7, CCNDBP1, ELOVL1, PLP2, PDCD10, EEF1A1, NUBP2, FBXW2, BAG1, TNFAIP3, HCFC1R1, MRPL3, DDA1, ARMC10, FAM168B, VOPP1, PSAP, AKR1A1, RIPOR2, WDR11, RPN2, GRIPAP1, CD68, NDUFB11, SNRPB, TMEM14B, MPST, PSMD8, MTCH1, TICAM1, CD164, BST2, SMIM30, RTN3, ZNF277, MAGT1, BTG1, GLIPR1, HMGB2, RRP12, MTMR9, OAS3, MYG1, YTHDF3, CXXC1, MAFF, FXYD5, PFDN5, SNX17, ATP5MG, ALDOA, CPNE1, LILRA2, PHLDA1, GSDMD, IL17RA, PANK3, CMPK2, APOL6, EIF3L, PLSCR1, OCIAD1, PGLS, TRIM56, ZCCHC17, HDGF, SHMT2, PRAM1, NUMA1, WAS, NDUFB10, SSU72, MCRIP2, RPL13, PBRM1, SLC7A11, GGA1, DDX52, SFPQ, SMIM19, METAP2, RBM23, PLEKHF2, PIK3R5, FBXL5, ACP5, KMT2C, XIAP, ZDHHC1, MMP24OS, RBM3, NHERF1, RNF145, IRS2, OGT, RALY, PDCD2, ETV6, GNLY, MPHOSPH6, NFAT5, LILRB1, CSNK1G2, FYB1, RAPGEF2, GABARAP, LAMTOR2, FAM133B, HM13, VPS37B, IL4R, ZFAND1, MRPL11, SH3KBP1, ZNF580, IFNGR1, GET3, CACUL1, RPLP1, RPS25, MT-CO1, DPYD, FAM111A, HLA-DRA, HES4, UQCRB, CD4, TANK, RPS7, BBX, ATP5PB, ZMIZ1, SLK, NCF2, APOL3, VPS26A, PDLIM7, PTRHD1, SF3A1, TMEM14C, MRPL10, CLIC4, S100A10, JPT1, SLC7A5, GOLT1B, SERPINB6, NDUFA11, GLRX5, BLOC1S6, SGPL1, ABL2, RTN4, RIPK2, CFP, KCNAB2, SGTB, PPIP5K2, ATP5MC2, SLC2A6, MAP3K2, ACTR2, ZNF706, TLR2, CD300E, SLC71A2, CAT, SP110, CYTH2, NRIP3, NEDD9, RNF11, ARL6IP4, TBL1X, VHL, SKIL, EEF1G, NSMCE1, NDRG1, UBQLN1, LILRB2, ADPGK, USP7, RACK1, VMP1, BRI3, FAM177A1, TSEN34, UBA52, AP2S1, POLR1D, KPNA2, GNB1, MRPL23, AP3D1, BBIP1, CXXC5, EHD4, IQGAP2, GNB2, CNPY3, PTGIR, ABHD14B, VDAC2, CWC25, STARD3NL, DAP, BCL3, PPP2R5A, PPIF, RBIS, PTGER2, ELK3, PHPT1, OLA1, PSME3IP1, R3HDM4, MPHOSPH8, STRAP, RBM15B, ARL6IP1, VAMP3, C6orf62, TUFM, CORO1B, SERPINA1, WDR83OS, MALT1, TCEA1, ODC1, TMEM165, VAMP2, MECP2, POLD3, LENG8, UQCRC2, NFKBID, RETN, SLC11A1, YWHAG, DNAJC7, RAB31, ACTN1, SLC25A33, INTS10, EIF2AK2, PTP4A2, EMB, PRCC, CLEC12A, DHRS4L2, NICOL1, FBXO11, ANKRD10, ESD, WBP4, GSTK1, PTPN1, PPP1R18, CXCR4, LYRM4, SLC25A6, RPL36A, LIPA, CSRNP1, PPTC7, IFI44, FBXO34, RBMX2, ARL6IP6, VDR, SFR1, CFL1, CLMN, CPEB4, PLD3, PITPNA, TMEM126A, IL16, AP1S2, CREBBP, PTPRE, KIF1B, ANXA4, RELT, IRF9, HADHB, BBLN, ASXL1, PARL, CCAR1, TMUB1, GADD45A, YIPF4, MICAL1, PAIP1, TMEM183A, BHLHE40, DESI1, ARHGAP26, SMG1, TPRA1, MXD4, CAST, LGALS9, HELZ, SDHB, NRIP1, LMO4, IDH3B, CTSH, TAF10, LRRFIP1, RBM12, TSG101, SYNRG, GATD3, CD48, PICALM, SMC5, ATXN10, WNK1, RPL27A, CHMP1B, GAK, APH1A, DR1, DPM3, CDC42EP2, NCOA4, HIKESHI, PIK3C2A, DCAF11, UBXN6, HCAR3, RHOF, ZNF281, CELF2, POLR1F, VPS13C, DYRK1A, ARID2, SGTA, UBE2H, RPS6KA3, BFAR, MRPS15, RPL23, IL15, RAB1A, COX16, C5orf24, ZBTB7A, MOB3A, LY6E, CD37, NABP1, HCST, RPL10A, GLUD1, RAB13, MAX, AIDA, MTREX, BACC1, RALBP1, PDXDC1, RPL35, COX7C, CTNND1, TMX4, CHMP2B, RNF7, DCAF7, MAP4K4, VASP, GTPBP6, RPS2, MTDH, TRIR, YME1L1, AP3S1, EP300, PPP3CA, PYM1, PPP1CC, MEF2C, CCDC57, SSR1, MN1, TCF4, PGD, ARL5B, PTPN12, RLIM, IFNGR2, KLHL24, ITGAE, EEIG2, MT-CYB, SEC14L1, USP3, PCGF3, SCO2, CDKN1A, MGST1, RTRAF, RPS15A, FUOM, BRK1, ZNF581, PLXNB2, CNDP2, TARS1, TFEC, COMMD9, TP53INP2, CLIC1, EIF2A, ACSL5, LRMDA, EIF4B, ARL8B, CCDC85B, IFI30, UBE2F, UBR5, MED13, UBA6, IRF7, RELA, GUSB, GLO1, GMPR2, DOCK2, SLC66A3, SVBP, FBXO7, PI4KB, TNFSF14, CHMP3, CLNS1A, PILRA, HNRNPA0, MRPL53, LILRB3, RPS16, CAMLG, TUBB6, RASSF5, ERGIC1, OAS2, DAPK1, SAV1, EPM2AIP1, RAB6A, EIF4E3, SECTM1, NDUFS4, IRAK1, MTSS1, NDUFA10, ERCC1, HDLBP, TRIM22, ALDH3B1, BZW2, PTGR3, SSBP4, WDR45, FBP1, TFE3, CYB5R4, CRTAP, P4HB, ELF1, ENSA, MPEG1, ADD1, SAMD4A, CPVL, TRAPPC1, NBPF15, PSMA6, HBP1, PPP1CA, CARS2, SNRNP70, SHISA5, ZNF385A, ZZEF1, CHMP4A, IRF1, IKZF1, CSNK1D, LMBRD1, PRKCSH, UBR2, RPS3, NBPF10, TNIP2, RPS8, STX5, TLR4, FNDC3B, PRKCD, SMIM20, SERTAD1, R3HDM2, MYLIP, HSPA5, RPL19, RPL26, MBD2, CHST15, NUP214, TTC17, VNN2, PCBP2, SNRPF, NCOR2, LSM3, ZBTB21, MAML1, MLXIP, CREG1, FKBP5, UBE2E1, CLTC, SPNS1, SPAG7, CHMP5, NASP, CDC42SE1, PDS5A, RPL27, UBE2J1, CASP1, EIF3F, HNRNPL, MIF, PNPLA6, PDIA3, CAB39, TNFSF13B, MRPL48, CUL5, TRIM38, SRD5A1, RNF130, DRAM1, DCUN1D3, PGAM1, MKRN1, PSMB7, PDCD6IP, PITPNB, CLIP1, DDIT3, CDK9, ATG7, ANTXR2, TET2, CYC1, SELENOT, SYNGR2, RASSF4, CCZ1, RO60, BAIAP2, AKAP13, TP53BP2, NDUFS3, RPL26L1, UBN1, COX8A, EIF4EBP2, DTX3L, NDUFB5, EPC2, IRAK2, PIK3AP1, DHX40, UBE2D2, RIN3, RPS4X, RBBP6, MAPKAPK3, AUP1, WIPF2, ZFP36, EDEM1, STING1, LSP1, PPP4R2, MIEN1, TMSB10, RTF2, GBP1, FKBP1A, IER3, OSTC, TMEM176B, RPS3A, PSENEN, TRAPPC2L, USP9X, GMIP, CALHM6, MAN1A2, BTK, ADAP2, TLNRD1, CCL4, SKP1, MED13L, MAPK1, PABPN1, IFRD1, BNIP3L, ETF1, TRIM25, ATOSB, SNAI1, USE1, AGFG1, SLC43A2, FGL2, EIF3M, PSME4, PPP1R14B, MAD1L1, SNF8, SLC25A37, IFI35, CCT3, RPS27L, MICU2, IL27RA, DUSP18, EAF1, MORF4L2, BDP1, EMP1, TUBB4B, TIMM13, CCDC28A, RB1CC1, TYK2, PTGES3, ERP44, CUX1, RMND5A, RPS15, NUFIP2, SRC, GLYR1, ARPC1B, RABEP1, SKI, RAB8B, FAM204A, CACNA2D4, MYO1G, MAP3K11, NDUFB3, HPCAL1, LGALS8, TOM1, GAB2, PSMC6, CGAS, EHBP1L1, EREG, KCMF1, GPR35, TMSB4X, PARVG, ATG3, TMCO1, YIPF5, RPS6KA1, PPP4C, CD74, DNM1L, MAP7D1, ARID3A, ELK4, CRELD2, CNN2, H1-10, TMEM219, RPL11, ARRDC1, ZNF106, CETN2, C1QBP, CCNI, IL6R, RFFL, CDK12, MTX1, PRDX5, CST3, SNX3, CMTM6, DDOST, CD63, DBNL, TGOLN2, SEC16A, BCKDK, ENG, NT5C, PEDS1, STX11, TMUB2, SPTY2D1, RRAGC, WSB1, PPFIA1, SLC25A3, SIRPA, IFI6, PEPD, OLIG1, AGO3, EEA1, RPS14, EPSTI1, CYBB, FHOD1, RPS23, TNFAIP2, NIBAN2, GPBP1L1, RRBP1, WDR1, PPA1, RPL13A, ATM, TMEM230, SRPRA, CTDSP1, OGDH, ATF4, PLEC, RILP, CCDC82, CARS1, SLC11A2, PFDN4, FAM89B, RHBDD2, LAMP1, RNF4, PELI1, TMT1A, AHCY, SULT1A1, NUB1, EVI2B, MBD4, DEDD, HELZ2, THOC2, SPINT2, SDF2, RPL23A, IL18, ZC3HAV1, NDUFS8, ETHE1, ORAI2, NRBF2, WARS1, RPL32, MYD88, SRSF4, NDST2, CMTM3, RPL29, ZBTB43, BTF3, PRKDC, DUT, VTI1B, TUT7, GYG1, BTF3L4, MRPS21, CSNK2A1, HMGB1, CERT1, DUSP3, RBCK1, SIPA1L1, OCEL1, GINM1, NDUFB1, PTMA, CHFR, LTA4H, CEP57, BST1, ECHS1, PURB, TRIP10, INSIG1, FEM1C, IKBIP, SWAP70, NOC2L, AIP, FAM120A, CFLAR, ARL4A, TPD52L2, MOAP1, COMMD8, MSN, RPS27, RPL38, TES, CALM3, RPL7A, LASP1, TBC1D12, RPL14, CLK4, SPAG9, KIF13A, EBPL, ALOX5, FIBP, ABR, PRKCB, RPL30, TLN1, PMEPA1, ATP5F1A, TMEM167B, UXT, CYTH1, USF2, NXT1, RPS20, SRSF6, MFSD1, TPM3, LSM4, PIM3, PTAFR, IRF2BPL, SQOR, NACA, LYL1, LTBR, MSC, DAB2, SMAD7, CLN8, RPGR, RAB11A, PRDX2, SERPINB1, UBL3, CIMAP1B, MAP1LC3A, PHF20L1, RPS21, TENT5A, HK1, MT-CO2, HNRNPC, RHOA, BSDC1, NELFE, SPEN, TWF2, CPPED1, ZDHHC12, HLA-DQB1, TMEM248, DHRSX, ABHD12, FXR1, TNFRSF12A, DMAC1, SLC44A1, ARIH2, TPRKB, NR4A2, LYPLA1, RPS9, DOCK5, ATP5PO, EXOSC4, UBXN4, FAM120AOS, VPS28, MBNL1, TMEM60, IL10RA, RBPJ, EVI2A, TXN2, TNRC6B, VEZF1, PRKAR2A, SSR3, CHST7, MIDEAS, TBC1D9, DECR1, TPMT, CD302, CTSB, GRINA, NFKBIB, SLC24A4, CYRIA, LILRA5, SYAP1, CLINT1, RNF168, SNX10, TTC3, PSMD2, ABT1, BTBD19, LYRM2, CD14, PPHLN1, LILRB4, CIRBP, WAC, CD58, TOR3A, LMO2, CTBP2, VPS36, LAMP2, ARLN, BCAT1, HSD17B11, ADGRE1, RPL12, STX10, ELOF1, GRN, TNFAIP6, RPL6, ORAI3, YBX3, EEF1D, RAB5A, MIER1, RPL9, MAPKAPK2, FCGR3A, NUS1, RAC1, PAK1, LYAR, TMEM127, BLVRA, FOXO3, SGMS2, PQBP1, ST3GAL1, CCPG1, JAML, STK24, OS9, OAS1, SMCO4, MGAT1, MTMR6, ROGDI, KDM6B, NIPSNAP3A, EIF1AX, RXRA, ATL3, LYN, LDLR, USP22, TCF7L2, ZCCHC10, PTPN18, CHIC2, TALDO1, THG1L, PHLDA2, RAB11FIP1, EPS15, OXSR1, FNIP2, HLA-DQA1, OAF, SCAMP1, KCNJ2, IFI27L2, TAX1BP3, MTF1, RNPEPL1, ACTG1, SFSWAP, TYROBP, HNRNPM, DNAJA1, ALKBH7, OXLD1, IL10RB, PSMG2, CCDC88A, MCUB, SUMO1, MS4A7, CCL3, SPART, FAU, DENND5A, LNPEP, PTPN6, DPH3, MARCO, RBMS1, UROD, PUM1, GPR132, RFLNB, KHDRBS1, CCDC59, HMGN3, STYX, MAP2K1, MKKS, APOBEC3G, CNOT1, TAP1, RBL2, HERPUD2, VPS29, HSF1, ATF5, ARMH1, IDI1, RPS24, SMARCE1, PTDSS1, NFAM1, AVL9, DSE, CHTF8, NFKBIZ, MFNG, FBRS, SMAD3, HNMT, COPS2, ADAM10, RAB5C, UNC93B1, DUS1L, NAA38, RAP1A, CALCOCO2, MVD, IGSF6, RP2, RRAGA, ZFP91, YBX1, RPS13, MAN2A1, ADA2, OXA1L, DICER1, KCNMB1, LAT2, OGFRL1, CHCHD5, DRAM2, AZI2, NR1H2, DNAJC1, DYNC1LI2, DNAJB12, ETFA, SYPL1, PTPN2, ASCC3, SHTN1, LDHA, ZC3H12A, LY96, SLC7A7, NMI, TAOK3, NKAPD1, PPP6R2, ATF3, RASGEF1B, LYPD3, TBCC, NKIRAS2, FCAR, UBE2Z, LST1, RSU1, MX1, SKAP2, MYCBP2, RPS12, DAPP1, DYNC1LI1, APEX1, NOSIP, TNFRSF10B, XRN2, RPL18A, SLC25A5, SBF2, PNPLA2, TEN1, MRPL28, SURF1, ASGR1, COPB1, TBC1D10A, RPAIN, ARPC1A, SH3BGRL, SDHD, LPXN, MEFV, RHBDF2, HPRT1, THEMIS2, HMGA1, POLD4, ARIH1, DDX21, RPS4Y1, CGGBP1, KLRD1, RAD23A, COMT, SEPTIN9, KMT2A, MKNK2, CTSZ, RPS19, PRDX6, ACTR10, TIA1, LRP1, THBS1, SUMO3, PNKD, DUSP23, G3BP1, TMEM9B, ARF5, RWDD1, BCL2L13, CRK, HACD4, IL10, IER5, NOTCH2, NUDCD2, ATP6AP2, FLOT1, CHRAC1, TARDBP, CSDE1, PLAC8, RAB21, GPR108, ZNFX1, SAFB2, SMIM29, SHOC2, QKI, TSPO, ASH1L, TIMM17B, ERAP2, PARVB, FAR1, RPP21, ANKRD13A, SSR2, CELF1, STT3B, PRRC2A, CEP170, ZNF24, AHCYL1, GDI2, PSMB3, RNASEH2C, SRRM1, EIF2S3, C16orf54, PKN2, HIGD2A, CDC42SE2, MIDN, NR4A1, KLF13, PRKD3, SMIM26, WDR41, HLA-DPB1, RPL4, NDUFA3, HSD17B10, CDC40, MT-ND1, COX7A2L, ECSIT, SLC75A1, RANBP2, ITGB2, TAB2, IFNAR1, LYST, ANPEP, EI24, CLK3, ZCCHC9, COPS3, IDH3G, MZT2A, RBBP4, UBE2E2, WNT5A, CSGALNACT2, DOK3, VPS4B, CMPK1, BCL7B, SP3, RPL39, CMIP, RCC2, TXNDC11, TKT, NDUFAF3, PRPF6, DOK2, RPL10, YWHAB, ARID5A, KLF3, CCRL2, MXD1, EEF2, PIK3CD, TIPRL, CXCL16, ERP29, AZIN1, ASAH1, ETV3, CORO1A, ATP5F1C, EMD, B4GALT5, RB1, ILF2, MRPS16, EEF1E1, TAF13, RPL8, RASSF2, ARF6, RIOK3, HS3ST3B1, TRAK1, XPC, PABPC1, RPL41, FOXP1, TMEM147, NACC2, GNA15, BSG, OSBPL8, OSM, STK38L, CD33, CDC50A, ZYX, SENP5, ITSN2, FNIP1, ANP32A, ARRB2, MAPK6, TUG1, CHPT1, ARHGDIA, NAPA, COMMD6, PKM, PLIN2, DEK, RAB22A, DNAJC5, PFDN2, PPP6C, CTBP1, TOR1AIP1, CAPG, MAFG, IPO7, RIN2, DENND10, FCGRT, RABIF, COPA, MPC1, SPG21, SCP2, STAU1, WASF2, GNAQ, SYS1, CSTA, FCN1, NENF, AHR, PANK2, BLVRB, ADISSP, LMNA, CHD9, OSER1, FAS, ZNF428, FKBP2, GPR183, VASH1, PIP4K2A, TBXAS1, HIVEP1, HUS1, ADAM9, ILF3, LAIR1, FLCN, TACC1, MVB12A, GNAI2, CATSPER1, CFD, FOSB, PDHB, HSP90B1, ANAPC13, HIPK2, STAT6, NONO, RNF34, WDR33, SCYL2, IGFBP7, ZNF787, CDK2AP2, PDE4B, EIF4EBP1, SPI1, ANP32E, CXCL8, GPX1, KBTBD2, RNF114, IPMK, CAND1, PNKP, NAP1L1, RYBP, MRPL15, SLC38A2, MFSD12, TMEM123, ZDHHC24, CHP1, CLEC4A, CHLSN, USP34, BNIP2, PSMD9, MT2A, C19orf38, TPT1, BAX, KYNU, SMAD2, MTHFD2, DHPS, TIMMDC1, RPS27A, KIAA1143, IRF2BP2, MRPS11, SNX20, PHB2, TUBGCP2, SUPT5H, EIF3E, OTUB1, SERINC1, CMTR2, SMIM11, SNAP23, DESI2, ARHGEF2, CD151, GSTP1, USP16, IL6ST, PPBP, TUBB, RUNX1, ATP6V0E1, RBBP8, SPOPL, SLAIN2, AFF4, RPS11, NAA10, MARK3, SUCLG2, EIF3I, ZDHHC16, SLC43A3, WDR82, ITPRID2, F13A1, CIAO2A, REST, NAB1, FOS, FGD2, GTF2B, OSGIN2, STXBP2, VAMP5, PPP1R15B, SMAP2, CITED2, SAMHD1, CHML, PTBP3, PABPC4, TBC1D1, ADAM17, PDXK, CRTC3, DUSP4, APOBEC3A, FBL, CLTB, MYADM, GCH1, RNF41, RAN, RHOQ, C18orf32, MCEMP1, SIGLEC14, HINT1, KHDC4, RNF144B, NDUFS7, HOOK3, SEC61A1, HLA-DMB, CD83, EFHD2, OSTM1, DCTN3, DAP3, STK16, BAZ2B, SDF4, CSF2RA, ATRAID, BRD4, DNAJC4, RSF1, RSL24D1, GPCPD1, HPS1, TOR1AIP2, SYK, BTN3A2, RPS29, BLTP3B, TNKS2, ANXA7, SCAND1, CHMP4B, TFG, NFKB1, NOP53, SNX27, SIRT7, CD99, ATP5F1B, MKLN1, ATP5MK, PRPF8, ATP5F1D, BACH1, DNAJC15, CAMTA1, EIF4A1, PPP2R3C, TOP1, MANBA, NDUFAF2, TTC39C, PPIL4, GRB2, EEF1B2, ARHGEF1, CLEC7A, DHX15, ACTN4, AFTPH, KRT10, BCCIP, GPANK1, DENND1C, CCT8, RNPEP, ARHGAP45, ANXA6, BRD10, NME3, NUDT21, ACADVL, RAP2B, LYSMD2, TOMM7, DDAH2, RPL15, GID8, JOSD1, PCMTD1, PHF5A, TM2D3, CCT6A, FNTA, CORO7, SDHAF2, HERC3, ITPRIPL2, RAB34, NFE2L2, TM9SF3, TAGLN2, SCFD1, SCARB2, STX6, MYO9B, ERICH1, IL1A, CUTA, PNP, RPS6, ETNK1, FGR, RPL7, GAPDH, ATP1B3, ATP5MF, PTP4A1, CTSS, GPATCH2L, GFUS, PNRC1, RELB, SMDT1, LAPTM5, EIF3K, STX12, MRPL57, NBPF9, CYB561A3, CNIH4, PRKAR1A, GNS, MARCHF5, MAZ, KDM2A, HLA-DPA1, DPYSL2, C1orf162, SNX1, LIMS1, QSOX1, TOMM22, HLA-DRB1, ZKSCAN1, DGUOK, PPP2R1A, ARPC3, FAAP20, ZFAND2A, FLII, PTPN11, TMOD3, PAFAH1B2, CD86, RPL37A, RPLP0, RSRC2, IQGAP1, RHOG, MAP3K20, HK2, MSRA, RNASEK, ACAA1, LTAP1, TOMM20, TNFSF10, PPP2CA, CSNK2B, PHF11, UPF3B, HNRNPA1, CSK, ZFHX3, COPZ1, MT-ND4, CTSL, RAB32, MLF2, RPL31, SLC35F6, ID2, HEBP1, AP2A1, HEXB, JAGN1, CCNG1, PHACTR4, GTF3A, CREB1, LSM12, VAPA, CASC3, SPSB3, RPL35A, EIF2S2, RPL5, FUS, AAK1, BTG3, NRGN, UBAP1, CSF2RB, ATG101, AKT1, XRN1, GPI, SEC61G, SYF2, RNH1, KPNA1, UQCRC1, RAB5IF, CANX, UNC119, OASL, NSRP1, LACTB, ST3GAL6, GPR137, SELENOF, PRCP, PLEKHM2, LGALS2, HNRNPUL2, FBRSL1, DCUN1D1, SEC24A, NAF1, GRAMD1A, AGTPBP1, TIPARP, NAGK, SLC6A6, C9orf72, RILPL2, ROCK1, SNX9, SEC11A, NUCB1, LSM6, RNF13, RNF19B, IMPDH2, NFKB2, SNRPD2, SLCO3A1, TM2D1, RICTOR, DNPH1, WSB2, RASSF3, YWHAE, SLC49A4, PSMB4, MGST3, SPHK1, CYFIP1, COX6B1, EXOC1, RNF138, RALA, ORAI1, ATF7, DHX9, FOXN3, ARL14EP, MRPL14, STXBP3, RARA, GLTP, VPS4A, PDLIM5, BTG2, CERS2, DPP7, DNAJA2, ZFR, MTPN, GLIPR2, SLC20A1, SZRD1, STK10, JMJD1C, ZMAT2, EPB41L3, RTL8C, FAM91A1, EDF1, TATDN1, IBTK, ADAM15, SRP72, RPL24, POLR2K, CIAO1, CUL4A, TRAF3, MACROH2A1, WDFY2, ATG2A, A1BG, ICAM1, PUM2, TOLLIP, VPS35, NAGA, TGFB1, NAAA, RNASE2, POLDIP2, RTF1, IRF8, SLC66A2, CDC26, MACF1, B4GALT1, TMEM138, AGPAT2, RNF139, PIK3CB, SEC63, SKIC8, ZDHHC3, MED4, BAZ2A, TPGS1, SORL1, COP1, MID1IP1, ZNF467, PID1, RALB, ETFB, AHNAK, KIDINS220, ZNF394, MAT2A, UQCRQ, ARFGAP3, TMF1, H2AC18, HCFC1, FEZ2, KDELR1, EIF3D, SLC2A3, RIF1, KDM5A, VCAN, NUDT3, JUNB, MAP3K13, SLC35B1, ECHDC1, GADD45B, COX19, MCTP1, MAPRE1, JMJD6, MTMR14, KMO, KLF4, TMEM256, TNFRSF14, HADHA, GSAP, MX2, NDUFV3, ANAPC16, CTSC, DOCK8, ACADM, APPL1, UBE2Q2, SAMD9L, C1orf52, RPL34, VMA21, NRDC, KRCC1, RNASEH2B, GRK6, PPP1R15A, BRD7, UBR4, ERGIC3, SOCS4, SRI, RPL17, FLNA, PSEN1, MPG, NIPSNAP2, INSR, DUSP22, NGDN, DIAPH1, NFATC1, PCGF5, CLPTM1, EIF3H, ALDH2, DNAJB9, RBM47, TLK1, PTGER4, CSF3R, CORO1C, PPCDC, SEMA4A, CBFB, MPDU1, RALGDS, BROX, OAZ2, COA1, SNX14, LMAN2, GUK1, DNAAF1, UBAC2, MYO1F, LRPAP1, VPS51, ATXN2L, ICAM3, RPS10, RPS18, DIAPH2, RBM22, CEBPG, ZFAND5, IFIT2, CISD2, CCDC90B, NUDT1, CNIH1, CAPN2, GLB1, GABARAPL1, WIPI1, PDE4A, OGFR, RPS5, MAP2K3, PYCARD, RAP2C, SESN2, NUDT16, LY86, MSRB2, PARP9, NLRP3, ZC3H11A, ITGAX, CHCHD2, MPP7, SAT2, TIMP2, CCL2, METTL9, TGFBR1, WDR13, CAPNS1, SAMD4B, RPLP2, NUP54, NPC2, SIRT2, ELF2, PSMC5, PPP3CB, LAMTOR1, HIPK3, CCT2, MORC3, FCGR2A, PHACTR1, XPO1, GCA, SLC31A2, PIM1, MCRS1, SIK1, SMC3, CDC42EP3, GMFG, STMP1, KCTD12, YTHDC1, JUND, PPP1R11, TSLIG1, PCF11, PDCD6, FBXW7, DARS1, C2orf68, LCMT1, GCLM, MRPL44, YPEL3, WBP2, ABRACL, SIGIRR, U2AF2, RPL22, NRAS, APLP2, IREB2, CNOT4, EID1, COX5A, PLEKHO1, UQCRH, TMPO, POU2F2, BMF, TXNL1, NBN, HIPK1, OTUD1, CTDNEP1, ATP6AP1, UBE2L6, BID, PRDX3, RAB14, JAK2, ARL8A, ADGRE2, PGRMC1, PTPMT1, SND1, WDR45B, CERK, ACOT9, RPS28, VPS53, YWHAQ, ANXA11, UBE2R2, TJP2, CEBPD, TMBIM1, GGNBP2, SARAF, RSL1D1, PEA15, RPL3, DENND6B, FRYL, PTGES, FGFR1OP2, AGO2, HEBP2, CHCHD10, AKIRIN2, CYB5R3, HNRNPH2, IGBP1, DLD, RNPC3, KDM7A, APOBR, TMED5, ARHGEF40, NDUFB6, TMBIM6, MTMR11, REL, PPP1R10, RPL18, UBE2D4, SNRPD1, SCNM1, GNAS, CXCL2, MDM2, ARFGEF1, EIF4E, ADNP2, HIVEP2, DNAJC3, SH3GL1, MTIF3, TCP1, THAP2, TGFBI, SERP1, TMEM41B, CS, SHARPIN, RGS19, ARCN1, XAF1, TENT2, HNRNPAB, PTEN, GSK3B, ATP6V1E1, NDUFA5, NCOA3, GPSM3, PCBD1, IST1, MRPL9, VSIR, LSM10, PRKAG2, COTL1, XBP1, MDH2, CDV3, UCP2, THBD, RGS1, MAPRE2, GTF2I, FCGR1A, SSH1, ARHGDIB, HCK, IFITM3, MLX, PRELID1, MAP2K2
Column: 41467_2022_30893_MOESM14_ESM.xlsx-RPS26-Genes
Caption: QTLs, we observed an interaction between genotype and stimulation condition (Fig. 4a, Supplementary Data **11**)  Supplementary Data 11

Genes (6): LEPROT, TXNDC17, PTAFR, SURF2, IRF2BPL, CEP170
Column: 41467_2022_30893_MOESM14_ESM.xlsx-SDCCAG8-Column1
Caption: QTLs, we observed an interaction between genotype and stimulation condition (Fig. 4a, Supplementary Data **11**)  Supplementary Data 11

Genes (37): RPL41, RPS9, RPL13, RPL31, RPL14, RPL18, RPL27A, RPS27A, RPL13A, RPL7, RPS2, RACK1, RPL11, RPL32, RPL15, EEF2, RPL19, RPL35A, RPS23, RPS15A, RPL36, RPL7A, RPS3A, RPL18A, RPS6, RPL26, GPX1, RPS8, RPS12, RPS14, RPS16, EEF1A1, RPL27, RPL23, SELENOS, RPS3, RPL22
Column: 41467_2022_30893_MOESM14_ESM.xlsx-SMDT1-Genes
Caption: QTLs, we observed an interaction between genotype and stimulation condition (Fig. 4a, Supplementary Data **11**)  Supplementary Data 11

Genes (17): HLA-DRA, PRDX1, PSAP, POMP, LST1, H3-3B, CSF1R, NUDT1, HLA-DQB1, VASP, WIPF1, CD74, HLA-DQA1, TSPO, ITGAL, RPS6KA1, HLA-DPA1
Column: 41467_2022_30893_MOESM14_ESM.xlsx-TMEM109-Genes
Caption: QTLs, we observed an interaction between genotype and stimulation condition (Fig. 4a, Supplementary Data **11**)  Supplementary Data 11

Genes (1127): MYL12B, SLC25A24, LMNA, GLB1, ACOT13, DRAM1, SEMA4D, RPL23A, MDH2, RGL1, MTPN, COTL1, CAMTA1, SNF8, RPLP0, CEP57, RAB11FIP1, TSEN34, COA3, IDO1, ERGIC1, CCL20, EIF3L, SELENOH, FAM89B, RPS6KA1, ZNF385A, YWHAE, GLIPR1, ARL4C, RACK1, POLR2J, C3, GBP5, C11orf58, ELOC, COX17, SQOR, ARL5A, RPS10, RBM47, IRAK2, RPL7, APRT, ERO1A, GNAI2, CD151, SIK3, SH3BGRL3, HCFC1R1, MRPL52, IKBKE, VRK2, SLC44A1, ATP1B3, MTSS1, RAB5C, MITD1, RAB5IF, CYB561A3, CAPN1, NFIC, SPRYD7, HLA-C, ECHDC1, CLEC7A, RPL13, SREK1IP1, UBE2K, MAP7D1, VPS35, GNLY, NDUFS1, ATP11C, B3GNT5, MS4A4A, EMC10, TUBA1A, SMIM30, KLHL18, RPL10, TOR1AIP1, CHST2, B4GALT1, CNIH4, RPLP2, PTPN12, FKBP8, LILRA5, TAPBP, H3-3A, SNX17, SPI1, LUC7L3, SERPINB6, LILRA6, SCOC, CORO1B, RANBP1, ARHGEF10L, NDUFB9, LAPTM5, H1-0, NICOL1, PSAP, RNF13, RAP1A, ROMO1, ATP6AP2, RAB1B, PRKAR1A, FPR1, SLC8A1, RPL26, GNA15, LAMTOR4, GPX1, MPLKIP, TMX1, IL17RA, SLCO3A1, DSTN, MYD88, COMMD8, RASSF4, ARF4, SIRPA, BZW1, ARPC1B, MS4A6A, ASH1L, NDUFAF3, VAMP5, LPIN1, HSPB1, EHBP1L1, ALDOA, MRPL33, SYTL1, UNC13D, CST3, RAD23B, PCNX1, VAC14, PPDPF, PSMD13, NUP214, CUX1, FGR, RPL19, C9orf78, COLGALT1, RDX, ASAH1, PDXK, ATP6V1G1, ATP5PD, SIGLEC14, CYBA, TNIP3, MMP14, PFN1, IDH2, PHLDA2, GTF2A2, DNAJC21, NENF, UBALD2, TXNDC17, RARA, CORO1C, NDUFS8, MRPL23, ARHGEF40, MIEN1, RPL36A, RPL30, FTL, ABCA1, MPEG1, S100A11, NCOA4, SMIM19, RPS8, TMEM167A, NAAA, LITAF, CYP27A1, PRR13, CAST, TPM4, ARPC5, METTL9, ETV6, GNPDA1, SUPT4H1, NOTCH2, RAB10, EIF3E, ENY2, CACNA2D4, VCAN, CHMP4B, TYROBP, RTN4, GADD45B, LYPD3, RPL34, RPL11, IQGAP1, EIF4H, RBPJ, COMMD5, SNX20, HSP90AA1, UBE2D1, DPYD, SAT1, RAB1A, GPR84, FCGRT, NUDT3, ITGA5, NFKB1, DNAJB12, THOC6, PLD3, CTSH, SECTM1, DDX1, RNPEP, SAV1, SLC30A7, TRAM1, LST1, ADPGK, EMB, H3-3B, ATP6V0D1, ATP6V0E1, DRAM2, RHOA, ATP6V1D, DAB2, SSNA1, CLEC12A, CALM3, SOD1, FOXN3, SNRPB2, NAGA, RPL4, PRKCB, MAFB, TMEM179B, TMEM59, AURKAIP1, PDIA4, PLP2, STOM, MLKL, S100A10, KCNN4, TLN1, COX8A, MRPL24, ACTR3, NT5C3A, PLSCR1, SIGLEC9, MMP9, ATP6AP1, PTPN1, LRP1, WARS1, PCBP1, GNB1, RPS2, MS4A7, LAPTM4A, PPT1, CKLF, CDC5L, GNAQ, TAGLN2, MARCKSL1, SRD5A1, RPL10A, GAPDH, ALKBH7, FLOT2, DUSP23, RPL37A, SPATS2L, LLPH, SERPINB9, MT-ND1, RAB7A, TGIF1, GNG5, THOC7, RPS13, SDC2, TPM3, UBE2A, ADA, TMEM14C, TMEM50A, U2SURP, RPN1, ABI1, SH3BGRL, PNRC1, GM2A, COMMD6, MXD1, NDUFA11, FAU, DUSP3, DNAJB11, CTSL, C5AR1, IL1RN, ACAP2, TSPO, IQGAP2, M6PR, NADK, EID1, TMSB10, SERF2, PTPRE, NDUFV3, APEX1, PNPT1, S100A8, MAP3K7CL, UBE2R2, SVBP, NTAN1, GPR65, DPH3, EDEM2, FUS, HSBP1, CDC26, AKR1A1, DHX8, PAPSS1, CKS1B, CNBP, FCER1G, TRAPPC3, CSF1R, IGSF6, CD40, REST, RPS14, RALGDS, TCIRG1, TMSB4X, SNN, SLC1A4, RPL18A, MPHOSPH6, VDR, IL6ST, ACVR1B, PCBP2, RPL23, AGTRAP, NUDT22, ATP5PO, TMEM176A, NLRC5, ZRANB1, PPIF, ILRUN, TMEM50B, ATP5MC2, RHOG, SLC35F6, TAF12, LARP7, CPSF7, HCST, LSP1, H2AJ, TADA3, MAP3K13, RPS19BP1, ZEB2, APLP2, LTBR, AP2S1, VMA21, TCF7L2, HSD17B11, LSM4, ADD1, NECAP2, LAP3, YBX3, CAPZA1, PIN1, CD47, STXBP2, IGF2R, SMNDC1, AKAP8L, SDCBP, TRIP4, SOD2, FXYD5, LILRB2, BCAP29, NCSTN, PRDX6, CLEC4A, HMGA1, DGCR6L, USO1, NOP10, NPC2, CTSS, UBE2L6, CALM1, MRPL43, SLC27A3, TMEM51, MCTS1, RC3H1, ACLY, ACP2, GK, DICER1, TUBB6, SSR2, MRPL51, ARRB1, IL13RA1, RPL35A, SLC41A2, ERP44, RPL15, RABGAP1, CFD, PLEKHO1, FCGR1A, BCKDK, RPL7A, HLA-A, B2M, TPP1, CRELD2, RABAC1, RALA, TBC1D5, MYL6, SNX3, PPP4R2, BID, PDCD5, DRAP1, FKBP4, PPP1CA, CD14, HLA-DRA, SMPDL3A, RUNX1, IL10RB, GABARAP, CBX3, NPM1, TIMMDC1, MAP3K2, IFNGR2, SESTD1, ATP2C1, NDUFB5, FCGR2A, ARMCX6, EMC2, ENG, MRPS23, HADHA, ACTB, CDC42, KIAA0930, HNRNPA1, RILPL2, IMPDH1, RPL14, RAB8A, TYMP, RECQL, NOP53, HLA-F, CYB561D2, VSIR, CHMP3, FUOM, RB1CC1, UCP2, ISCU, TBCB, NCF2, ZNF511, MT-CO3, LYSET, RAPGEF1, RAB13, LY96, DENND10, FKBP1A, CAPN2, EPSTI1, PSTPIP2, SCPEP1, ARHGDIB, GSTP1, GMFG, ARHGAP24, MAP3K1, PIP4K2A, SEPHS2, CCL2, CISH, THEMIS2, SEMA4A, RHOH, SOCS1, RPS7, DPM3, RBM23, SRSF4, LMNB1, APP, CD74, FKBP2, RPS11, GLIPR2, PMAIP1, PLEC, TNFRSF1A, TM9SF3, SLC25A11, ABCC3, RPL29, ELOVL1, WIPI1, ZBED11, CXCL8, HSD17B10, JADE2, EHD1, HCCS, FTH1, CAP1, WASF2, GNB2, LASP1, GPCPD1, BNIP2, DCPH1, ARF3, MRPS6, HIKESHI, RNF213, ID2, CYSTM1, UFC1, VIM, NRP1, ATP5MC3, RAPGEF2, SLC7A7, CLIC1, HLA-DMA, CTBP2, CTSC, ITGAL, CSNK2B, STX3, YPEL3, FLII, TMEM219, IL6R, RALB, RTF1, VKORC1, IFI30, RAB34, BRD9, SLC31A2, LACTB, PTGR1, RNF149, VAMP8, ATP5ME, SLC25A6, USP10, GNL1, SLC25A3, ANXA6, CMTM6, RBMS1, DNAJC15, MT1M, KLF6, SYK, BRI3, FNIP2, MACROH2A1, PANK3, OAS1, CHCHD5, MIDN, PLGRKT, MOB1A, CTSZ, CD99, EIF3G, ILKAP, PITPNA, MGST1, TGOLN2, ARL8B, RPS5, TRAK2, PNPLA6, TMCO1, SAYSD1, DNMT1, ATP6V1A, HBEGF, DDAH2, RPS9, RPSA, ATF5, EFHD2, LAMTOR3, PLIN3, MED10, IFNAR2, QSOX1, COX6B1, SNX6, GRN, NDUFA8, RNF7, TMEM164, RNF130, GANAB, SPINT2, PSMB6, SNAP29, KCTD12, TFRC, PDPN, DYNLL1, DYNLRB1, ZNF672, KLHL6, AHR, IRF2, LILRB1, IQSEC1, DPYSL2, VTI1B, LHFPL2, MTCH1, EDF1, RPL22, FYB1, SPG21, CEBPG, ABI3, STX11, BCL3, ILF3, MRPS15, ZNF467, ARLN, LAMP1, S100A6, MAP1LC3B, EIF4A2, RPL35, CDKN2D, PSMA7, PHLDA1, EEIG2, MTLN, TWF2, EBPL, MCOLN1, METAP2, HLA-DQB1, IAH1, OSTF1, CTSB, CHI3L1, MARCHF5, IL4I1, ARHGAP22, TMEM205, ACTG1, ESD, YWHAG, SYNGR2, MEI1, CPM, TRAPPC4, GCA, KCNAB2, UBE2J1, RPL13A, IL1B, NDUFC2, WTAP, HEXB, SPPL2A, LYZ, PTMA, COPS9, SELENOW, LARP1, FABP5, REEP5, TNFSF13B, RB1, GNAS, YWHAZ, BACH1, TRMT1, NABP1, CSTB, EEF2, RPS28, C9orf72, MCEMP1, SAMHD1, ANXA11, ADAM10, CAMLG, ARF5, HERPUD2, ATP5F1E, ARL8A, CAB39, PTPN7, UQCR10, TMEM127, LAMTOR2, NIBAN1, THRAP3, IFNAR1, UBE2F, TMBIM6, PSMB9, UBL5, ZNRD2, ASCL2, CHMP2B, PRELID1, DTX2, LCP2, RPL32, TUBA1B, ATF6, BSG, CCL8, ETFB, NRIP3, TNS3, SLC25A19, SRP14, RPS15A, GOLIM4, PNISR, ATP6V1F, AIF1, FCAR, WNK1, F3, H2AZ1, SDF2L1, EVI5, DUSP2, CLTA, RPL41, COMMD7, LYN, HM13, CCDC107, RPL37, PYCARD, GRB2, TXNIP, GPR183, SMCO4, COX5B, LYPLA1, ETV3, CSF2RB, SLC39A8, STX4, IGBP1, MECP2, ATP6V1B2, SBNO2, TNFSF15, BAX, POLR2E, PRDM1, PSTPIP1, STMP1, RPL18, MT1E, PGD, SHOC2, SBF2, TUBGCP2, IGFBP7, AGTPBP1, LEPROT, RER1, LAMTOR5, ATP5MG, DOK2, DBI, NECTIN2, ANXA7, BLOC1S1, SNX10, BTF3, EEF1B2, TMUB2, UIMC1, RAD23A, NQO2, GABARAPL2, SMAGP, ATP5MJ, LMO4, HAGH, COA6, CTSO, HIGD1A, EMC7, HNRNPA2B1, GLUL, PML, DSE, SGTB, PEA15, TRAPPC1, TGFB1, KMO, MYOF, HEBP1, ANAPC11, LSM6, NDUFA2, LIMK2, HCK, NINJ1, TALDO1, CD63, IFITM3, MAFF, ATP5PB, MPST, TAF11, AHNAK, CD300LF, RPL6, JOSD2, GBP4, RAB31, RP2, RGS19, MRPL14, APOL1, ATG3, TIMP2, RPL36, RFX5, CFP, CALR, STK40, SNX27, H2BC12, RPL9, CACYBP, QPCT, RNF19B, MKRN1, CHST11, HLA-DMB, RNASE6, C19orf38, SERP1, SLC43A3, TNIP2, FAM120A, MPP1, TPT1, SPAG7, YY1, SLC43A2, AP3S1, DDIT4, PRKCD, ATP6V0B, LAMTOR1, EEF1A1, PTTG1IP, OPTN, PILRA, AP5B1, CPPED1, S100A9, MMP24OS, KIF13A, PTGS2, MT1G, SPCS3, CYFIP1, RPS27L, ANKRD22, RAB32, ACTN4, TRAPPC2L, TMEM123, MT2A, LGALS3, TNFAIP2, BLVRB, FEZ2, LSM10, PMP22, CYBB, SNAPIN, UQCRC1, RPLP1, TMEM208, ISG20, RPS18, LILRB4, JUNB, RHBDD2, JTB, PIK3AP1, CD300E, CARD19, BCL2L1, LRRK2, RIN2, NCF4, TRPC4AP, TUBA1C, COPA, RPS23, MKNK1, HINT3, SLAMF7, GLRX, RPL31, RPL12, SLC31A1, CFLAR, SSH1, REL, SPAG9, YWHAH, SLC30A1, EMP1, STAT2, MYO1F, ADIPOR1, CYRIB, MT1H, TMEM14B, EMP3, NDUFB1, LILRA2, G3BP1, RRAS, SSBP4, ANKRD13A, AKAP17A, ZFP36L2, SUMO3, PICALM, MTCH2, SPHK1, ABHD3, VPS29, CNPY3, SCFD1, RAC1, ATF3, MBNL1, PHB2, GALNT6, ALG3, IRAK1, COXFA4, RPS3A, NUP62, MT1X, ACADVL, VDAC2, OAZ1, NSFL1C, ARRB2, TPGS2, PPM1N, RPS16, P2RX4, PABPN1, LILRB3, OSM, FCGR3A, CXCL16, CASP4, NDFIP1, PRXL2C, GALNT1, IFI27L2, YWHAB, CRTAP, BTG1, TMED5, APOL3, A1BG, DEK, ARPC2, MARCKS, S100A4, ABRACL, TMEM60, CKAP4, MFSD1, ARPC3, ZDHHC12, DYNC1I2, GTF2I, TSTD1, RILP, GPD2, RPS6, SUMO2, CD68, ZNF655, CXCL3, SERTAD1, HNRNPD, GPSM3, HK2, DTNBP1, DNAJC3, PTAFR, RSL24D1, VAT1, UBE2E1, ORMDL2, RPS24, CMTM3, CSK, RPL38, TRIM25, RPL5, PABPC1, RPS15, MANF, RHOQ, GNS, SHTN1, COPRS, BNIP3L, VMA22, LAIR1, ARHGAP18, CASP1, C1orf122, RAB20, CCT5, POLR1D, SLC66A2, ELOB, HNRNPM, ANXA2, ATP6V1C1, NACA, ARID1A, RHOC, SKAP2, CPVL, DOK3, IRF2BP2, PKM, NDUFA12, LY86, ACTN1, RNF10, ABHD2, DEF8, NPL, PSMB3, DERA, ZFP36L1, HIGD2A, DUSP10, PAXX, GAS2L1, RPL17, LSM2, RPS21, LGALS1, GNPTG, OAZ2, NCF1, ITGB2, STAT1
Column: 41467_2022_30893_MOESM14_ESM.xlsx-TMEM176A-Genes
Caption: QTLs, we observed an interaction between genotype and stimulation condition (Fig. 4a, Supplementary Data **11**)  Supplementary Data 11

Paper: PMC9174272 (part 3 of 10)
